Paper: PMC10335657 (part 1 of 4)
Source: Rummagene, which extracts columns of genes from supplementary tables. Genes are given as human symbols even where the study used another organism, and not in the table's order.

Column: pbio.3002164.s022.xls-Sheet1-Symbol
Caption: a differential response to temperature for 182 transcripts (2%; Fig 5A, orange dots, and **S9 Table**)  Isoforms showing a significantly differential response of 3′ UTR length between wild-type and CPSF6 knockdown cells upon temperature changes.Information about all 191 isoforms showing a significantly differential temperature response in NCOM values (i.e., 3′ UTR length) between wild-type (WT) and CPSF6-depleted (KD) cells. Columns A-D depict the RefSeq IDs, gene symbols, as well as chromosome and strand information of the corresponding isoforms. Columns E-V contain the NCOM values for each of the 3 technical replicates in control (WT) and CPSF6-depleted cells at all 3 tested temperatures, namely 32°C, 37°C, and 39°C. Columns W-Z depict the slope and intercept values of the linear regressions in wild-type and CPSF6-depleted cells, using temperature as independent and NCOM values as dependent variables. Columns AA and AB depict corresponding P values and Benjamini–Hochberg corrected P values, respectively, obtained from our statistical test against the null hypothesis that the slopes describing the temperature dependency are identical in wild-type and CPSF6-depleted cells; see Materials and methods for details.(XLS)  Click here for additional data file
Genes (182): ACAA2 ACLY ACTR2 AFDN AKT3 ANP32E AP3S2 ARHGEF12 ARL8B ARPIN-AP3S2 ASPH ATG4B ATL3 ATMIN ATP2C1 ATP9A B4GALT1 BICD2 CALD1 CAPN2 CBX3 CD164 CD44 CENPU CGGBP1 CHCHD1 CHP1 CLPX CLTC CNIH4 COL4A1 COPS8 CSE1L CTDSPL CUL4B CYCS DCAF7 DCHS1 DDX3X DGCR2 EIF2S1 EIF2S2 EIF3J EIF4A1 ELAVL1 ELK3 EXOC5 FBXO21 FBXO44 FEM1B FGFR1 FOXJ3 GABARAPL2 GALNT2 GCOM1 GNAI3 GRB10 GRSF1 GSDMD GXYLT2 GYG1 HIGD1A HMGA2 HMGCR HNRNPH3 HNRNPUL1 HSPA13 HSPH1 INF2 INSIG2 IPO9 IQCE IRF2BP2 KCNMB4 KDELR2 KHDRBS1 KLHL24 KLHL36 KLHL5 KTN1 LASP1 LEPROTL1 LPP LYAR MAD2L1 MAPK1 MARCHF6 MARCHF7 MBOAT7 MCRIP2 MDH2 MFF MIB1 MIMS2 MON2 MRPL35 MRPS30 MYO1B NAP1L1 NAPG NCKAP1 NF2 NFYC NONO OAZ1 OS9 PAFAH1B1 PANK3 PAQR3 PARD3 PCNP PDLIM4 PDXK PFN2 PGAP6 PGRMC1 PIGX PLEKHB2 PMEPA1 POFUT4 POLR2M PPP2CB PRDX6 PSIP1 PTTG1IP RAB27A RAC1 RBL2 RBMS2 REEP5 RELL1 RER1 RNF4 RPE RPL15 RRM2 RSL1D1 RSPH3 RUNX1 RYBP SAP30BP SARAF SBF1 SCCPDH SCD SEC61A1 SEMA3E SEPHS1 SLC38A2 SMAP1 SMCO4 SMNDC1 SNX5 SRSF7 STK26 SUB1 SYNCRIP TBC1D16 TFRC TGOLN2 TIMP2 TLNRD1 TMED10 TMED2 TMEM107 TMEM165 TMEM181 TMEM63B TPM3 TRA2B TSN UBALD1 UBE2J1 USP22 VAT1L VMA21 WDR5 WEE1 XBP1 YIPF5 YPEL3 YTHDF1

Column: pbio.3002164.s014.xls-Sheet1-genename
Caption: reported previously [52,53]. Knockdown of 83 genes showed significant effects on circadian periods (p<0.01; **S1 Table**)  Summary of RNAi screen results.Within our large-scale RNAi screen, a single gene is often targeted by multiple shRNA constructs. Columns H and I depict the number of constructs and corresponding nucleotide sequences, respectively. Gene symbols of the shRNA targets are given in column A. Target oscillatory properties of Bmal1-luciferase expression are estimated using the ChronoStar software; see Materials and methods. Using the RSA method, we statistically access whether an oscillatory property such as the amplitude, damping rate, or period significantly deviates from the norm in one or the other direction, i.e., 2 P values per parameter are given. Columns B-G depict decadic logarithms of the corresponding P values.(XLS)  Click here for additional data file
Genes (1018): A1CF AAAS AARS2 ABCF1 ABTB1 ACE ACO1 ADAD1 ADAR ADARB1 ADARB2 ADAT1 ADAT3 AFF2 AGO1 AGO2 AGO3 AGO4 AHCYL1 AHNAK AHNAK2 AICDA AIFM2 AIRE AJUBA AKAP8L AKT1 AKT2 ALKBH1 ALKBH5 ALKBH8 ANG ANGEL2 ANKRD16 ANP32A APOBEC1 APOBEC2 APOBEC4 APP ARB2A ARL6IP4 ATXN1 ATXN2 AXIN2 BANK1 BARD1 BCDIN3D BCL3 BMP4 BMS1 BOLL BRDT BTG2 BUD13 BUD31 BYSL C1D C1QBP C9orf78 CACNG7 CACTIN CALR CAPRIN1 CAPRIN2 CASC3 CAV1 CCAR1 CCL5 CCNH CCNL1 CCNT1 CD28 CD2BP2 CDC123 CDC37 CDC40 CDC5L CDC73 CDK4 CDK5RAP1 CDK7 CDK9 CDKAL1 CHD7 CHERP CLK1 CLK2 CLK4 CLN5 CLNS1A CLP1 CNBP CNGB1 CNOT1 CNOT10 CNOT2 CNOT3 CNOT6 CNOT6L CNOT7 CNOT8 CNOT9 COIL COLEC12 COPS5 COQ7 CPAMD8 CPEB1 CPEB2 CPEB3 CPEB4 CPSF1 CPSF2 CPSF6 CRNKL1 CSDC2 CSDE1 CSTF1 CSTF2 CSTF2T CSTF3 CTNNBL1 CTR9 CWC15 CWC22 CWF19L1 CWF19L2 CYFIP1 DAPK1 DAPK3 DAZAP1 DAZL DBR1 DCP2 DCPS DDX1 DDX10 DDX17 DDX18 DDX20 DDX21 DDX25 DDX27 DDX3X DDX41 DDX42 DDX46 DDX47 DDX49 DDX5 DDX51 DDX52 DDX54 DDX56 DDX6 DEDD2 DENR DGCR8 DHFR DHX15 DHX16 DHX29 DHX35 DHX36 DHX37 DHX38 DHX8 DHX9 DICER1 DIMT1 DIO2 DIS3 DKC1 DNAJC1 DNAJC3 DNAJC8 DPH1 DPH2 DPH3 DPH5 DROSHA DTWD1 DTWD2 DUS1L DUS2 DUS3L DUS4L DUSP11 DYRK1A E2F1 EBNA1BP2 ECD EEF1A1 EEF1G EEF2K EEFSEC EFNA1 EFTUD2 EGFR EIF1 EIF1AD EIF1AY EIF1B EIF2A EIF2AK1 EIF2AK2 EIF2AK3 EIF2AK4 EIF2B1 EIF2B2 EIF2B3 EIF2B4 EIF2B5 EIF2S1 EIF2S2 EIF3A EIF3B EIF3D EIF3E EIF3F EIF3H EIF3I EIF3J EIF3K EIF3M EIF4A1 EIF4A2 EIF4A3 EIF4B EIF4E EIF4E1B EIF4E2 EIF4E3 EIF4EBP1 EIF4EBP2 EIF4ENIF1 EIF4G2 EIF4G3 EIF4H EIF5 EIF5A2 EIF5B EIF6 ELAC1 ELAC2 ELAVL1 ELAVL2 ELAVL4 ELP2 ELP3 ELP4 EMG1 ENC1 EPB41L5 ERBB2 ERCC2 ERCC3 ERN1 ESF1 ESR1 ETF1 EXOSC1 EXOSC10 EXOSC2 EXOSC3 EXOSC4 EXOSC6 EXOSC7 EXOSC8 EXOSC9 FARS2 FASTK FASTKD1 FASTKD2 FASTKD3 FASTKD4 FASTKD5 FBL FBXO11 FBXO4 FCF1 FDXACB1 FIP1L1 FMR1 FOXE1 FRG1 FTSJ1 FTSJ3 FUS FXR1 FXR2 GAR1 GCN1 GCNT2 GDNF GEMIN4 GEMIN5 GEMIN6 GEMIN8 GFM1 GFM2 GIGYF2 GLE1 GPATCH1 GPKOW GRB7 GRSF1 GSPT1 GSPT2 GTF2F1 GTF2F2 GTF2H1 GTF2H2 GTF2H3 GTF2H5 GTPBP1 GTPBP2 GTPBP3 GTPBP4 GUF1 HABP4 HBS1L HEATR1 HELB HELZ HEXIM1 HNRNPA0 HNRNPA2B1 HNRNPC HNRNPD HNRNPF HNRNPH1 HNRNPH2 HNRNPH3 HNRNPK HNRNPM HNRNPR HNRNPU HNRNPUL1 HSD17B10 HSPA1A HSPA8 HTATSF1 IGF2BP1 IGF2BP2 IGF2BP3 IGFBP5 IK IL6 ILF3 IMP3 IMPACT INPP5E INTS1 INTS10 INTS11 INTS12 INTS2 INTS3 INTS4 INTS6 INTS7 INTS8 INTS9 IPO8 IREB2 ISG20 ISG20L2 ISY1 ITGA2 IVNS1ABP IWS1 JMJD6 KAT2B KBTBD8 KHDRBS1 KHDRBS2 KHDRBS3 KHSRP KIN KRI1 KRR1 KRT17 KTI12 LAGE3 LARP1 LARP4 LARP6 LARP7 LAS1L LCMT2 LEO1 LGALS3 LIMD1 LIN9 LRPPRC LSM1 LSM10 LSM11 LSM14A LSM2 LSM3 LSM4 LSM5 LSM6 LSM7 LUC7L LUC7L2 LYAR MAEL MAGOH MAGOHB MAK16 MAP2K1 MAPK1 MAPK14 MAPK3 MAPKAPK2 MAPKAPK5 MATR3 MBNL1 MBNL2 MBNL3 MCM2 MCTS1 MDN1 METAP1 METTL1 METTL3 METTL4 METTL5 METTL6 METTL8 MIF4GD MKNK1 MKNK2 MNAT1 MOCS3 MOV10 MOV10L1 MPHOSPH10 MPHOSPH6 MRM1 MRPL1 MRPL13 MRPL44 MRPS11 MRPS27 MTFMT MTIF2 MTIF3 MTO1 MTRF1 MTRF1L MTRFR MYCN MYD88 MYEF2 MYOCD MYOD1 NAF1 NANOS2 NANOS3 NAT10 NCBP1 NCBP2 NCK1 NCOR1 NCOR2 NDC1 NEDD4 NEURL1 NGDN NGRN NHP2 NIFK NLRP4 NOL10 NOL11 NOL3 NOL6 NOL8 NOL9 NOLC1 NOP10 NOP14 NOP2 NOTCH4 NR5A1 NSUN2 NSUN3 NSUN4 NSUN6 NUCLEOLIN NUDT16 NUDT21 NUFIP1 NUP107 NUP133 NUP153 NUP155 NUP188 NUP205 NUP210 NUP214 NUP35 NUP37 NUP43 NUP50 NUP54 NUP62 NUP85 NUP93 NUP98 NVL OGFOD1 OSGEP OSGEPL1 PA2G4 PABPC1 PABPC4 PABPN1 PADI6 PAF1 PAIP2B PAN2 PAN3 PAPOLA PAPOLB PAPOLG PARN PARP9 PASK PATL2 PCBP1 PCBP2 PCBP4 PCF11 PCID2 PCIF1 PDCD11 PDCD7 PDE12 PELP1 PER1 PER2 PES1 PHF5A PHRF1 PIH1D1 PIH1D2 PIK3R1 PIN1 PIN4 PINK1 PIWIL1 PIWIL2 PIWIL3 PIWIL4 PKM PKP3 PLD1 PLEKHN1 PLRG1 PLXNB2 PMPCA PNN PNPT1 POLDIP3 POLR2A POLR2B POLR2C POLR2D POLR2E POLR2G POLR2H POLR2I POLR2K POLR3K POP1 POP4 POP5 POP7 POPDC1 POU5F1 PPARG PPARGC1A PPIG PPIL1 PPIL3 PPP1CA PPP1R15A PPP1R15B PPP1R8 PPP1R9B PPP2CA PPP2R1A PPP3CA PPWD1 PRCC PRDX5 PRDX6 PRKACA PRKCA PRKCD PRKCSH PRKRIP1 PRMT5 PRMT7 PRP4K PRPF18 PRPF19 PRPF3 PRPF31 PRPF38A PRPF38B PRPF39 PRPF4 PRPF40A PRPF8 PRR16 PRX PSIP1 PSMA1 PSMA2 PSMA3 PSMA4 PSMA5 PSMA7 PSMA8 PSMB10 PSMB11 PSMB3 PSMB4 PSMB5 PSMB6 PSMB8 PSMB9 PSMC1 PSMC2 PSMC3 PSMC5 PSMC6 PSMD1 PSMD10 PSMD12 PSMD13 PSMD14 PSMD3 PSMD5 PSMD6 PSMD7 PSMD8 PSMD9 PSME1 PSME2 PSME3 PSME4 PSMF1 PSPC1 PTAFR PTBP2 PTBP3 PTCD1 PTCD2 PTCD3 PTK2B PUF60 PUM2 PURA PUS1 PUS10 PUS3 PUS7 PUSL1 PWP2 PYDC1 QKI QNG1 RAB43 RACK1 RAE1 RALY RAVER1 RBBP6 RBM10 RBM11 RBM12 RBM12B RBM14 RBM15 RBM15B RBM17 RBM19 RBM20 RBM22 RBM23 RBM24 RBM25 RBM26 RBM27 RBM28 RBM3 RBM38 RBM39 RBM4 RBM41 RBM42 RBM46 RBM5 RBM6 RBM7 RBM8A RBMS1 RBMX2 RBMXL2 RBPMS RC3H1 RC3H2 RCL1 REST REXO4 RGS2 RIOK1 RIOK2 RIOK3 RIPK1 RMND1 RNASEL RNF113A RNF113B RNF139 RNF20 RNF40 RNGTT RNMT RNPC3 RNPS1 ROCK1 ROCK2 RP9 RPL10 RPL10A RPL13A RPL14 RPL22 RPL26 RPL27 RPL30 RPL35 RPL35A RPL38 RPL7L1 RPP14 RPP25 RPP30 RPP38 RPRD1A RPRD1B RPS15 RPS17 RPS19 RPS21 RPS25 RPS27L RPS28 RPS3 RPS6 RPS6KA1 RPS6KA3 RPS6KB1 RPS6KB2 RPUSD2 RPUSD3 RPUSD4 RRAGC RRP12 RRP15 RRP1B RRP7A RRP9 RRS1 RSL1D1 RSRC1 SAFB SAFB2 SAGE1 SAMD4A SAMD4B SAP18 SART1 SART3 SCAF4 SCGB1A1 SCNM1 SEC13 SECISBP2 SEH1L SENP3 SEPSECS SERBP1 SESN2 SETX SF1 SF3A1 SF3A2 SF3B2 SF3B3 SF3B4 SFPQ SHMT1 SHMT2 SHQ1 SIRT7 SLBP SLC11A1 SLC38A2 SLTM SLU7 SMAD1 SMAD2 SMAD3 SMNDC1 SMU1 SNIP1 SNRNP200 SNRNP25 SNRNP27 SNRNP35 SNRNP40 SNRNP48 SNRNP70 SNRPA SNRPD1 SNRPF SNUPN SNW1 SOX4 SPEN SRFBP1 SRP9 SRPK1 SRPK2 SRPK3 SRRM1 SRRM2 SSB SSU72 STAT3 STK39 STRAP SUPT4H1 SUPT5H SUPT6H SUPV3L1 SUV39H1 SYF2 SYMPK SYNCRIP TAF15 TARBP1 TARBP2 TARDBP TCERG1 TCOF1 TDRD7 TELO2 TERT TEX10 TFB1M TFB2M TGFB1 TGFBRAP1 TGS1 THADA THBS1 THG1L THOC1 THOC2 THOC5 THOC6 THOC7 THRAP3 THUMPD1 THUMPD2 THUMPD3 TIA1 TIRAP TMED2 TMTC1 TNF TNFRSF1B TNPO1 TNRC6A TNRC6B TNRC6C TOB1 TOE1 TP53 TP53RK TPR TPRKB TRA2A TRAP1 TRDMT1 TRIM71 TRIT1 TRMT11 TRMT2A TRMT2B TRMT5 TRMT6 TRMU TRNAU1AP TRNT1 TRPT1 TRUB1 TRUB2 TSC1 TSEN15 TSEN2 TSEN34 TSFM TSLIG2 TSN TSNAX TSR1 TSR2 TTC5 TTF2 TUFM TUT1 TXNL4A TXNL4B TYMS TYW1 TYW2 TYW3 U2AF1 U2AF1L4 U2AF2 UBA52 UBB UBC UBL5 UCN UHMK1 UMOD UNK UPF1 UPF3A UPF3B URM1 USP16 USP21 USP36 USP39 USP4 UTP14A UTP15 UTP18 UTP23 UTP3 UTP6 VIM VIP WBP11 WBP4 WDR3 WDR33 WDR36 WDR43 WDR46 WDR55 WDR74 WDR77 WT1 WTAP XAB2 XPO5 XRN1 XRN2 YBX1 YBX2 YJU2B YTHDC1 YTHDF1 YTHDF2 YTHDF3 YWHAB YWHAZ ZAR1 ZBTB7A ZC3H10 ZC3H11A ZC3H12A ZC3H12D ZC3H13 ZC3H7A ZC3H7B ZCCHC13 ZCCHC4 ZCCHC8 ZFC3H1 ZFP36 ZFP36L1 ZFP36L2 ZMAT2 ZMAT5 ZMPSTE24 ZNF326 ZNF385A ZNF638 ZNF706 ZNF830 ZNHIT3 ZNHIT6 ZRANB2

Column: pbio.3002164.s019.xls-Sheet1-Symbol
Caption: a significant temperature-mediated change in 3′ UTR length (Figs 4A, orange, and S7A and **S6 Table**)  Isoforms showing a significant shift in 3′ UTR length upon temperature changes in wild-type cells.Information about all 244 isoforms showing a significant shift in NCOM values upon temperature changes from 32°C to 39°C in wild-type cells is deposited in the table. Columns A-D depict the RefSeq IDs, gene symbols, as well as chromosome and strand information of the corresponding isoforms. Columns E-M contain the NCOM values for each of the 3 technical replicates in control (WT) cells at all 3 tested temperatures, namely 32°C, 37°C, and 39°C. Columns N-Q depict the slope and intercept values as well as corresponding P values and Benjamini–Hochberg corrected P values, respectively, of the linear regression, using temperature as independent and NCOM values as dependent variables.(XLS)  Click here for additional data file
Genes (232): ACP2 ACSF3 ACTR2 ADH5 AK2 ALG1 ANKRD52 ANXA6 AP3M1 APTX ARB2A ARF4 ARL8B ASF1B ASXL1 ATAD2 ATG4B ATL3 ATMIN ATP1A1 ATP2C1 ATP9A BAP1 BCAP29 BIRC5 BLCAP C12orf75 C5orf24 CABLES2 CALM3 CAPRIN1 CBX3 CD2BP2 CD44 CDK16 CEBPB CENPN CGGBP1 CHCHD1 CLN8 CLTC COMTD1 COPS6 COPZ1 CPS1 CRCP CREBZF CSE1L CSK CTDNEP1 CTDSP2 CTSB CYCS DAGLB DCAF7 DDA1 DIPK1B DSG2 DYNLL2 E2F1 EDF1 EFHD2 EIF2S1 EIF2S2 ELAVL1 ELFN2 EPHA10 ERGIC1 EZR FBXO44 FBXO9 GABARAPL2 GALNT2 GCOM1 GHITM GPHN GPI GRB10 GRSF1 GXYLT2 HAPLN1 HDGF HNRNPA2B1 HNRNPAB HNRNPH3 HNRNPK HSPA13 HSPA4 INPP4A INTS1 IP6K1 IPO9 IRF2BP2 JMJD4 KCNMB4 KDELR2 KLHL36 LEPROTL1 LMNB2 LY6K LYSMD3 MAF MAP4 MARCHF2 MARCHF6 MAX MBOAT7 MCCC2 MCFD2 MDH2 MED20 MFSD12 MIMS2 MON2 MORC2 MRPL52 MRPS16 MRPS30 MXD4 MYO1B NAP1L1 NAPG NDUFA2 NFYC NONO NRBP2 OAZ1 ORAI2 OSER1 OXA1L PAFAH1B1 PARD3 PARP2 PCMT1 PDLIM4 PDPN PDXK PEX10 PGAP6 PHF20 PHLDA1 PIAS4 PLBD2 PLEKHB2 PMEPA1 POLR1A POLR2J POLR2M PPIL1 PRDX6 PRKAR1A PTPRF RAB11FIP5 RAB27A RAB7A RALA RALY RBMS2 RCAN2 RESF1 RNF10 RPA3 RPE RPL15 RPL34 RPP30 RRM2 RSL1D1 RUNX1 S100A2 SAP30BP SDC3 SDC4 SEC61A1 SEC61A2 SEPHS1 SERPINH1 SH3BGRL SLC25A32 SLC2A4RG SLC35C1 SLC38A2 SMNDC1 SNURF SNX5 SNX8 SPRY2 SPRYD3 SRP68 SRSF2 SRSF7 STAMBP STK40 STX12 SUB1 SYNCRIP TBC1D20 TEX261 THG1L TIMP2 TLE5 TLNRD1 TLX2 TMED10 TOMM5 TPT1 TRA2B TRAPPC2L TSN TUBB2B TYMS UBAP1 UBE2D4 UBE2J1 UBE2L3 UBL4A USP1 VCP VMA21 WBP2 WDR5 WWC3 YARS1 YIPF5 YPEL3 ZC3H7B ZNF358 ZNF426 ZNF496 ZNF529 ZNF704 ZRANB2

Column: pbio.3002164.s024.xls-Sheet1-Symbol
Caption: At the protein level, we detected 678 proteins (14%; Fig 5C, pink dots, and **S11 Table**)  Proteins showing a significantly differential response of abundance between wild-type and CPSF6 knockdown cells upon temperature changes.Information about all 678 peptides showing a significantly differential temperature response in LFQ intensities (i.e., peptide abundance) between wild-type (WT) and CPSF6-depleted (KD) cells. Column A depicts the corresponding gene symbols. Columns B-Y contain the LFQ intensities for each of the 4 technical replicates in control (WT) and CPSF6-depleted cells at all 3 tested temperatures, namely 32°C, 37°C, and 39°C. Columns Z-AC depict the slope and intercept values of the linear regressions in wild-type and CPSF6-depleted cells, using temperature as independent and LFQ intensities as dependent variables. Columns AD and AE depict corresponding P values and Benjamini–Hochberg corrected P values, respectively, obtained from our statistical test against the null hypothesis that the slopes describing the temperature dependency are identical in wild-type and CPSF6-depleted cells; see Materials and methods for details.(XLS)  Click here for additional data file
Genes (661): AASDHPPT AATF ABCD3 ABCF2 ABCF3 ABLIM1 ACAD9 ACAT1 ACAT2 ACBD3 ACO1 ACO2 ACOT13 ACOT7 ACOT9 ACTL6A ACTR3 ADA AGK AGPS AHCYL1 AIFM1 AJUBA AK4 AKR1A1 ALCAM ALDH18A1 ALDH1B1 ALDH1L2 ALDH2 ALDOC AMDHD2 AMIGO2 ANLN ANXA11 ANXA2 ANXA4 ANXA6 AP3S1 APOBEC3B APOL2 AQR ARCN1 ARF6 ARFGAP1 ARFGEF2 ARG2 ARHGAP1 ARHGDIA ARL1 ASF1A ASF1B ASNS ASS1 ATAD2 ATG9A ATP1A1 ATP1B1 ATP2B1 ATP5F1A ATP5F1B AUP1 AURKB BAZ1B BCL2L1 BICD2 BKGD BLMH BMS1 BPNT2 BRAT1 BRD4 BROX BST2 BUD23 BZW1 CAMK1 CAPRIN1 CARHSP1 CARS1 CASP6 CAST CAT CAV1 CBX1 CBX3 CBX5 CBX8 CCNB1 CCNDBP1 CD109 CD63 CDC45 CDCA8 CDK2 CDK5RAP3 CDK6 CEBPZ CERT1 CGGBP1 CHAC2 CHCHD6 CHD1L CHMP3 CIP2A CISD1 CIT CKAP5 CKS1B CKS2 CLASP1 CLIC4 CLINT1 CLIP1 CLPB CMAS CNDP2 CNN2 CNP CNPY3 CNTNAP1 COA1 COG1 COPA COPB2 COPE COPG1 COX15 CPNE3 CPOX CRYBB1 CSDE1 CSNK1A1 CSPG4 CSRP1 CTDSPL2 CTH CTNNBL1 CTSL CUL4A CUL7 CXADR CYBC1 CYFIP2 DAGLB DAP3 DBN1 DBT DCAF13 DCPH1 DDAH2 DDRGK1 DDX17 DDX18 DDX23 DDX27 DDX39B DDX49 DDX5 DDX52 DDX54 DDX6 DERA DHFR DHRS2 DHX36 DIS3 DLAT DLD DLGAP5 DLST DNAJA1 DNAJB4 DNAJC3 DNAJC9 DNMT1 DNPEP DNTTIP2 DPCD DPM1 DPP3 DPYSL2 DUSP3 DUT DYNC1I2 ECE1 ECHDC1 EFHD2 EHD1 EIF2AK2 EIF2S1 EIF2S2 EIF3B EIF3F EIF3L EIF4A1 EIF4G2 ELMO2 EML3 EOGT EPB41L3 EPHX1 ERAP1 ERLEC1 ERLIN2 ERO1A ERP29 ETFB F13A1 FADS2 FAM114A1 FAM162A FAM3C FASTKD4 FEN1 FH FLNB FN1 FNDC3B FOXK1 FSCN1 FTSJ3 FUCA2 FUT8 G3BP1 G3BP2 G6PD GALE GALNT2 GART GBE1 GFM1 GFUS GGA3 GINS4 GIPC1 GLS GLUD1 GNL3 GNS GOLGA2 GOLGA3 GOLGB1 GOLIM4 GOLM1 GPC6 GPD2 GPRC5A GPX8 GSK3B GSTT1 GTF2F1 GTF3C1 GTPBP4 GXYLT1 HAGH HAT1 HDAC7 HDLBP HEBP1 HK1 HLA-B HMGCS1 HMOX1 HNRNPA3 HNRNPDL HNRNPH1 HSBP1 HSD17B11 HSD17B4 HSP90B1 HSPA12A HSPA13 HSPA5 HSPA9 HTATSF1 IARS2 ID1 IFIT1 IFRD2 IGBP1 IGF2R ILK IMMT INCENP IPO8 ISG15 ISOC1 ITGA5 ITGAV ITPA JUP KCMF1 KIAA1217 KIF11 KIF20A KIF2C KIF4A KIFC1 KLC4 KPNA2 KPNA4 KPNB1 KTN1 LAMB3 LAMC1 LAMP2 LANCL2 LARP4 LETM1 LGALS3BP LHPP LIG1 LIN7C LMAN1 LMAN2 LMNA LNPEP LONP1 LPP LRPPRC LSG1 LSM14B MAGEA1 MAGEA6 MAN2B1 MANF MAP1B MAPK1 MARCKSL1 MAT1A MAT2A MAX MCM3 MCM5 MCM6 MCM7 MCMBP MDH2 MELTF MFGE8 MICA MKI67 MMUT MOB1B MON2 MOV10 MPHOSPH10 MPST MRPL15 MRPS18B MTDH MTHFD1L MTMR12 MYBBP1A MYEF2 MYH14 MYL6 MYL9 MYLK MYO6 NAA25 NADK2 NAGK NAP1L1 NAPG NARS1 NAT10 NBN NCAPD2 NCAPG NCBP1 NCEH1 NDC80 NDUFAF2 NDUFV3 NECAP2 NECTIN2 NFKB2 NFS1 NGDN NHLRC2 NIPSNAP2 NMD3 NOC2L NOC3L NOG NOL10 NOL6 NOP14 NOP2 NOP53 NOP56 NOP58 NPM1 NQO1 NR2C2AP NRDC NSUN2 NT5DC2 NUCLEOLIN NUDCD3 NUF2 NUMA1 NUP50 NUSAP1 OAT OGDH OPA1 OPTN OSBPL11 OSBPL9 P4HA1 P4HB PA2G4 PAFAH1B1 PAK1 PAK2 PARVA PBK PCBD1 PCCA PCK2 PCLAF PCM1 PCNA PDCD11 PDCD4 PDHA1 PDHB PDHX PDIA3 PDIA4 PDIA6 PDLIM4 PDLIM5 PDP1 PDS5A PDXDC1 PEA15 PELP1 PES1 PEX11B PFN1 PFN2 PGD PGM1 PGM2L1 PGRMC1 PLAA PLAU PLD3 PLIN2 PLOD2 PLS3 PODXL POLR2B PPA1 PPIB PPIC PPME1 PPP1R9B PPP4C PRAME PRC1 PRDX2 PRDX3 PRDX4 PREB PRIM1 PRIM2 PROCR PRPF6 PSAT1 PSMC2 PSMD2 PSME4 PSPC1 PTBP3 PTER PTGES2 PTGFRN PTPRF PTPRK PUM3 PURB PYCR1 PYCR2 QPCTL QSOX2 RAB11B RAB18 RAB32 RAB39B RAB8A RACGAP1 RAD50 RAI14 RALGAPB RANGAP1 RBBP4 RBM28 RBM34 RCL1 REEP6 RIPK1 RNF40 RPA1 RPA2 RPL11 RPL4 RPL5 RPL6 RPL7 RPL8 RPN2 RRAS RRBP1 RRM1 RRM2 RRP12 RRP9 RRS1 RSL1D1 SAFB2 SAMHD1 SAR1A SART3 SCAMP3 SCD SCFD1 SCP2 SDHA SEC11A SEC14L2 SEC23B SEC31A SEPTIN8 SERPINH1 SFXN1 SGF29 SH3BGRL SH3BGRL3 SH3GL1 SHCBP1 SIL1 SKA3 SLC25A1 SLC25A13 SLC39A11 SLC7A5 SMC4 SMTN SNRPD2 SNX3 SNX8 SORBS1 SPAG1 SPAG9 SPC24 SPC25 SPCS1 SPTAN1 SPTLC1 SRP68 SRPRA SRRM2 SRXN1 SSB SSBP1 SSC4D STAMBP STAU1 STAU2 STMN1 STT3A STUB1 SUCLG2 SUMF2 SUN1 SUN2 TACC3 TARS2 TAX1BP3 TCERG1 TCOF1 TECR TERF2 TGM2 THUMPD3 TIMM44 TJP2 TK1 TMEM214 TMPO TOP2A TOP2B TOR1AIP1 TOR1AIP2 TPR TPT1 TPX2 TRAP1 TRIM47 TRMT1 TRMT112 TRMT1L TSN TUBB TUBB3 TUBB4B TUBB6 TUFM TXLNA TXNDC9 TXNL1 TXNL4A TYMS U2AF2 UBA6 UBE2C UBE2S UBLCP1 UBXN7 UFL1 UGDH UHRF1 UPF1 UQCRC1 UROD USO1 USP16 USP5 USP7 UTP11 UTP14A UTP20 UTP25 UTP6 VAT1 VCL VPS29 VPS45 VPS4B WDR11 WDR12 WDR3 WDR36 WDR46 WDR6 WLS WNK1 XPC XRN1 YAP1 YARS1 YLPM1 YWHAH ZCCHC8 ZNF185 ZNF638
